Paper: PMC9455632 (part 1 of 2)
Gene lists read by software from the paper's tables and supplementary files (Rummagene). Names were converted to human gene symbols, whatever the organism studied; row order is not kept.

Column: Table_4.xlsx-Supplementary_Table4-ECSCR
Caption: (DEGs) by comparing LUAD and normal lung tissues based on the TCGA database ( **Supplementary Table S4**)  List of differentially expressed genes (DEGs) between lung adenocarcinoma and normal lung tissues based on the TCGA database  Click here for additional data file
Genes (1868): IGF1, EIF4EBP3, PPM1H, IL4I1, CST1, SLC44A4, GFRA3, IFITM2, TTC9, GINS2, AGER, KLK6, RASGRP2, ACTN2, PIK3R2, ACTA1, CCDC17, ZBTB12, MS4A14, LILRB3, GPD1, FLT4, STYK1, JSRP1, PRAM1, FRMD5, RGS9, PADI4, CD207, CALD1, MTX2, WNT3A, TMPRSS11E, IL7R, CLEC4M, MZF1, PPIL1, IGFBP3, FUT8, PRSS53, GPM6B, TMED2, TMEM86B, SLC11A1, ASF1B, HOXC10, LRG1, KIF26B, FUT2, LILRB2, MAL, SPEG, KIF11, NECTIN1, PDGFRB, SBK1, LAPTM4B, CLEC4E, GKN2, ABTB1, GRHL3, RHOD, ARHGEF26, SHCBP1, APOD, TREX1, CCDC69, DDIT4L, ILDR1, NPR1, PBK, ATG16L2, COLGALT2, CEACAM5, MTG1, HYLS1, UPK3A, TNFRSF14, GDPD1, UHRF1, BEST1, PDZD4, FGA, XDH, MINDY4, GPX2, PDGFRA, MRPS24, LCAT, ODC1, NR4A3, MMP25, RAB26, CPT1B, ARHGAP10, GFPT2, CDCA4, TIMP3, STRADA, ARRDC2, HLX, NPFF, TUBB2B, POLE2, MUC21, FEN1, IRF9, PGLYRP1, YBX3, ITPKA, CCDC34, CCNL1, TAL1, PAICS, NPIPB5, MRNIP, GNG4, SULT1A1, FGFBP2, NQO1, KIF15, NDST2, LILRA6, BPNT1, NMNAT2, LGI4, APBB1, MTCH2, TFPI, JAM3, ZC3H11A, FERMT1, DLEC1, DARS2, PRELP, HABP2, CXCL13, CSRP2, HTR3A, CYP3A5, ENG, TSPAN7, SOD3, WDR73, PLK1, EGFL7, ARSD, CDCA5, EFNA4, PLPP2, APOBEC3A, TCN1, MAPK8IP3, ATP6V0A4, NXT2, CELF6, FNDC1, PIGN, DLX3, MRPL15, PRKCE, TRIM31, NET1, MS4A15, COL3A1, MUC4, FANCF, CD2AP, CXCL10, LRRC15, RRM2, RNF152, GTSE1, PTTG1, SLC2A3, NDC80, SORBS3, FSTL3, SPR, RAB19, MYL3, GLB1L2, AK4, GPR146, PFN2, NR4A1, DUSP4, LMOD1, CNRIP1, DDX39B, CKS1B, TBX5, KL, FLT3LG, AGTR1, PECAM1, SLIT3, ARHGEF38, ADGRF4, AKT3, ERCC6L, LMNB1, XKR9, NLRP1, CSRNP1, SGCG, PSMA2, SELE, ITGA10, NCAPG2, C1QTNF7, EEF1G, SVEP1, HS6ST2, MZB1, RNF112, PTPRF, CADM4, PLEKHG6, STIL, SORBS1, MYOCD, FPR2, TRIM34, BTNL9, HYAL1, SFN, DOCK4, PSMC1, VIPR1, SPRR1B, TMEM184A, TSPAN6, PODXL2, KRT86, PYGM, FMNL1, SLC15A3, CHRNA5, SLC27A2, MARVELD3, EPHB6, ILK, C2CD4A, ALDH3B2, GCNT3, CCL14, CLDN4, MMP1, C7, GIMAP5, CISD2, EFCC1, CLDN5, ADAMTS10, TMTC1, ELN, NUDT19, XRCC3, CAMK2N1, DST, CCDC85A, DDX3Y, BMP3, C1orf210, POF1B, NKD2, TBC1D10C, ALAS2, MYBL2, RAB42, DNASE1L3, KLHL41, CCNB1, ARHGEF18, CCNB2, HRH2, PDE5A, PDLIM3, ABCA10, HKDC1, PDE1B, COL1A1, CYP2J2, TNFRSF17, EDNRB, TBX2, PFKP, CDK3, HBA2, ERVK3-1, SLC29A4, RABIF, SAPCD2, MUC5B, CD93, SLC41A2, PTPRH, IFT70A, TINAGL1, PRR36, SPINK1, ERICH5, MAP7D2, SLC2A1, FAAP24, SEC31B, PRRG2, SFXN4, KIF14, SEPHS2, TMC5, DSP, MET, DMPK, RNASEK, UBE2C, TOM1L1, TGFBR3, BCL2L15, PREX2, SYT7, VPREB3, ERBB3, THEM5, PLS1, ANKRD22, DOLPP1, MGAM, CFAP69, TFAP2C, KLF4, GP9, CBX7, PNISR, HOXA4, EIF4A1, TOX2, PDGFRL, SCAMP5, CLK1, GPRASP1, CSDC2, PLEKHN1, DCN, CCDC117, COL11A1, CENPW, NDUFV2, UQCC3, FYRD1, ATP1B1, PTH1R, RPP25L, SARNP, ZNF750, ABHD17A, B3GNT3, OST4, GLDN, CCDC180, ABCA8, MCIDAS, RAD51AP1, PMAIP1, SMUG1, GADD45B, RAD51, RPS4Y1, IGF2BP3, MRPL19, TMC4, EFNA3, ISG15, EPHX4, P2RX1, SUSD2, LEMD1, POLR2D, AHNAK, GPR37, POSTN, CLDN6, CCNO, PTGES, STAB1, NCCRP1, ZDHHC12, KANK3, MYCT1, GALM, AP1S1, AOX1, ITGA2B, CFAP157, TSPAN1, FGFR4, CDCA7, TTLL3, MED18, ST6GALNAC1, COL5A3, IL6, CCT3, MMP11, SOX17, ARG1, PIGT, TPGS1, ADRB2, PKP3, CPA1, PGM5, RAB43, AFAP1L1, GRIA1, THNSL1, IVL, ADM, SERTAD4, MEOX2, CHMP4A, TYMS, NT5E, TMEM61, CASS4, BCL6, NXPH4, ANGPT1, DMTF1, SLIT2, GPR39, PALD1, SLC39A6, DKK3, CDKN3, IFFO1, C14orf132, PPP1R14B, KDM5D, SAMD14, AOC3, XPR1, HSPB8, MAOB, RDH5, PGM2L1, SPNS2, ANKRD29, PDIK1L, ADARB1, TMEM35B, PLAGL1, ENTPD7, SPINT1, ELMO3, SLC44A5, TRAM1, NOPCHAP1, ARC, CDH23, MMP15, AASS, PTPRM, ITGA8, CENPA, TUBA1C, AKR1B10, CDC50B, PARS2, CASP6, IGSF9, IL16, RGCC, GPR4, KIF2C, MCOLN3, PINLYP, MT2A, LGR4, SPOCK2, TSPYL2, SPC24, GJB1, ARHGAP40, RHNO1, LDB3, JPH2, TMT1B, STK39, SFTPC, NPHP3, KRT80, CCNE1, RHOJ, NPDC1, ABCA9, PKMYT1, AHNAK2, OTX1, TPSAB1, MT1X, ENTPD8, TOMM22, GNPNAT1, GSTM5, TRIM52, SMTNL2, PARPBP, ARID5A, KLF15, CD68, PTX3, SYT12, AGR2, ACR, CLN5, EEF1A2, PTRHD1, ARAP3, KIF12, CDS1, TGFA, SCUBE1, CT83, WDHD1, OSR1, ARHGEF15, CMTM2, CES1, NCKAP5, ZAP70, MROH7, EHF, PHKA1, PALM, BRCC3, CLEC1A, ELP4, TMED3, SLCO2A1, STK26, ABCA6, NPEPL1, KPNA7, PCDHGA12, GYG2, RAPGEF4, CLIC6, LRRC8D, FPR1, DPP3, CYP4B1, LILRB5, OVCH2, FUT3, MMP7, CCDC107, ADRA1D, GJB3, MALL, SEC16B, GTF2H4, PDE1C, RCC2, MISP, FSTL4, BCAS1, NXF3, SPARCL1, LILRA5, EMCN, MESP1, LIN9, HOXB7, B4GALNT4, ECT2, KIF20A, MAP3K8, ITLN2, TEK, PHLDB1, GALNT3, ELF3, IL37, PRRT2, PRSS22, SLC6A14, NPIPA1, VGLL3, MOCS3, VENTX, NBL1, PARVG, HSPB2, SMPDL3B, AQP9, CAV1, CLDN7, FCN1, PPP1R15A, ATP6V0C, HNF4G, ELANE, MAD2L1, CORO6, PAX9, VANGL1, MYL2, MRGPRF, SH3BP5, CBLC, CSRP1, LAMP5, TGFB1I1, ACADL, RAD54L, EFEMP2, TRUB2, ADORA2A, PI16, PIGM, FXYD6, LRRN3, MRPS33, CENPE, CENPT, ITGA11, MCM4, MMRN2, GYPC, IGFLR1, LGALS3BP, SSR4, KRT18, NCAPH, RHBDL2, SMIM22, MYO1F, TSSK3, TOP2A, ZSCAN31, ARRB2, AGMAT, RCC1, IL18R1, ATP1A2, MAP7, CLDN3, KRTCAP3, OCIAD2, ZNF593, PALMD, S100A14, TNNT1, RPL39L, CHAF1B, CORO7, ELFN2, SUSD4, MRPS23, NHSL2, SMG8, TWNK, ZNRF3, SIX4, ADRA2C, MRPL58, ANKHD1, TST, SYCE3, CREB3L4, MPP1, CAMK1, TMEM97, LMO2, CEACAM6, CMBL, GPER1, WIF1, ADAMTS4, NPM3, CBX8, RASL12, DENND3, SOX7, ADH1B, COA4, TM9SF1, ADM5, CASZ1, LSAMP, SUGP2, DOCK6, FERMT2, PF4, CLSPN, ARHGAP11A, STXBP6, GPT2, CNOT11, NFASC, SGIP1, NDUFA7, ZEB1, ADGRL2, ARHGEF10, DNAJC22, TFF1, RAI2, LRRC31, EGLN3, MUC3A, MRPL24, MEF2B, LPL, BCHE, PDE2A, EFNA5, CA4, LAT, ACVRL1, REEP6, RBBP8NL, HBB, TUBB1, EXO1, ETV4, SPNS1, HGF, BATF, TMPRSS13, SLC35F2, FCN3, NEK2, FGFR1, ITGAX, LAD1, RYR2, PNPO, COL13A1, KCNN4, CDKN2A, MUC13, IGFBP6, MFSD6L, KPNA2, SIX1, SOX4, JMJD7, TNFSF13, DEPTOR, PARP1, SHANK3, LRRC61, SERPINA3, IL11RA, AOC1, TTK, MYZAP, C1GALT1C1, KLK12, CP, CD24, CXCR1, LACTB2, SPC25, BARX1, TPD52, HIGD1B, SAMD10, CKAP2, NGEF, DAPK2, AGAP6, S100A2, C1orf53, FCRLA, RGS11, SELENOP, AS3MT, MYCL, BIK, HMMR, CFD, GATA2, ABCC8, CASKIN2, FGR, GHR, CDC25C, LAMB1, FABP4, LCN6, NTAN1, NUSAP1, BCKDHA, FAT4, FAM219B, PRSS8, P2RY1, CTRL, ABCA12, NREP, MFAP4, ITGA7, TCF4, ESPN, LAMC3, PLA1A, EHHADH, MMP13, TPSD1, TBX4, CHRDL1, S100A12, EMP2, ADAM12, MUSTN1, GATA1, HYPK, TOX3, VSIG1, NUP62CL, BIRC5, AMT, CPSF3, CENPM, ALDH18A1, TNS4, AARSD1, TMEM177, GOLM1, SOX2, MT1A, LYPD3, PPAT, OVOL1, FADS3, GALE, PERP, SGCA, TACSTD2, ARHGEF25, IARS2, MMRN1, UBD, CHRM1, PLIN4, MELK, TSPAN18, OGN, CCM2L, TEN1, APOBEC3B, F2RL1, IL18RAP, PDZK1IP1, LCNL1, HES6, CBR1, FA2H, KLRC4, MREG, MARCKSL1, E2F1, ITGA5, ASPM, RGS17, CTSV, CENPF, MSH2, VTCN1, SNX22, MMP9, MYLK, GAS6, TMEM45B, OAS3, PLEKHH2, TMEM106B, RASSF10, SIGLEC5, TTC33, SPDYE3, COL10A1, FCAR, NPW, ST3GAL5, RASIP1, ADGRG3, RASSF1, BSCL2, DLL1, PCNA, DHTKD1, PAEP, RBM47, MPO, BARX2, LMCD1, IZUMO1, RSPO2, EXOSC5, CCDC78, POP7, MXD1, GALNT15, NECTIN4, LIME1, WFDC3, C2CD4D, ADAMTS9, TRMT10C, PLA2G4A, LARGE2, AZU1, BMX, WBP1, FAM162B, EPB41L2, FAM107A, DACT3, SCARF2, MCAM, GIMAP1, SLC5A9, CA9, PITX1, DGKG, ZP3, PLA2G2A, ORC1, GABRE, SULT1C4, FBXO32, PPT2, ARHGEF16, MASP1, SMIM15, TPX2, PTGDS, CLEC14A, ZNF23, CALCOCO1, HLA-DQB2, SMAD6, SLC19A3, SCARF1, LAMB3, RPL17, DNAH1, KRT15, GFOD1, PTPN21, ITPRIP, FLCN, PRDX4, KIF4A, CDO1, GUCY1A2, PER1, MTMR3, PCDHGC3, RBM6, PAFAH1B3, DLGAP5, SRMS, RAMP2, FOXP3, ANXA3, LUC7L2, TMEM254, PDK4, PODXL, LIN7A, HBEGF, DPY19L1, TMCO1, ROBO4, ANO2, C18orf32, SUV39H2, NKD1, SOWAHB, AKR7A3, KANK2, ACTG2, FABP5, RBMS1, UGDH, ADAM33, SRXN1, C1R, CSF3R, PCP4, C2orf15, TMEFF1, CHMP4C, SPAG4, MYH11, FHL5, CCL22, RNF182, FGF7, TROAP, DTL, BMPER, RIOX1, RNASE4, MAN2C1, SSTR1, TTC39A, PEAK1, SLCO4A1, DUSP1, RAB27B, FZD4, BTNL8, DCAF12, RMI1, EPHA10, ATRIP, PTGIR, SEL1L3, KCNK1, BHLHA15, ANGPTL1, SAMD4A, KIFC1, TWIST2, HSPB6, VEGFD, PDCD2L, CYP24A1, GPR87, LCN10, GRK5, FAM229A, FRK, BOLA2, MLKL, C9orf72, ANKEF1, ADM2, ALS2CL, TNNT2, SAC3D1, LAMC2, SCG5, TANC1, SLC50A1, HACD3, ALG8, CHAC2, BCL9, SERPINB5, LAGE3, GREM1, BBS1, KLC1, HMGA1, RECK, RETN, C17orf58, RBM4, KAZN, PRC1, RORC, GPR162, MGAT3, ARGLU1, UBE2V1, ABCB6, SACK1H, FAAH2, SPP1, TNS1, PLEKHA6, PROM2, FIBIN, TNXB, COA6, ID4, AGA, WNT10A, STARD8, ABRACL, MAP3K6, NSMCE3, PRPS2, ITIH4, DACH1, CD177, SGO2, RTEL1, HBA1, PROC, PGAM5, PDIA4, LYVE1, F10, TNFRSF21, GABBR1, PITPNM2, CRYAB, B3GNT6, EPAS1, PPP1R12C, ERO1A, MIB2, ARL6IP4, KLF5, FGF2, SPON1, FHL2, CDH5, JAM2, GPC3, CCDC85B, KIF20B, NPNT, MAP3K12, MEFV, IDH1, TM4SF4, PCDH17, RSPO4, TJP3, HTR3C, RAB24, IGFBPL1, P2RY6, TICAM2, ANXA9, ABCC3, OIP5, FIGNL1, S100A8, DEXI, SCN4B, CTHRC1, AURKA, LY6D, AIM2, ANLN, ST6GALNAC3, DEPDC1B, SP5, TRIP13, C7orf25, DGKH, GOLT1A, TRAPPC5, SMTN, TNS2, KRT17, NEGR1, ATP10B, ROBO3, ENPP5, PCSK7, EPCAM, GOLGA8A, TMEM156, ABCA4, CSPG4, SLC35A2, TBC1D3L, IRAK3, METTL18, CSNK2B, PHLDA2, STON1, UNG, MCEMP1, SLC16A14, ANKRD1, NHLRC1, PSMG3, CDK1, TMEM9, THBD, RHPN2, GSDMC, C11orf86, FCGR3B, STARD13, ICAM5, PRR15L, SRD5A1, VSTM2L, SDSL, TMEM63C, CLIC5, TRIP10, MARVELD2, IL1R2, SOSTDC1, ACACB, MIS18A, MAGED1, SLC6A4, HCAR1, UPK3B, TIMP4, GPM6A, GPRIN1, SYNGAP1, EPHX3, ALKBH6, TRPV1, FAM111B, MSMB, ZNF281, PRAME, MCM2, CABYR, NIF3L1, DEFA3, KIF18B, TIMM23, ENTREP1, ARHGAP9, LMTK1, GIMAP8, NHSL3, SCN7A, RTKN2, CFP, ITGB4, HK3, HMGB3, TUBE1, CIT, FUT6, FGL1, DUOXA1, E2F8, TMEM14A, EPN3, NME2, POC1A, PCP4L1, BUB1B, SNX15, SASH1, CLDN1, FAM193B, TRIM2, LYPD1, RORA, TBX15, HORMAD1, LGI3, MAMDC2, PRR11, KDF1, CRABP2, PDZD11, TRUB1, PDZRN3, SLC25A10, COXFA4L3, VWA1, CLEC2B, GJB2, KRT81, TACC1, THSD1, TPM2, CDT1, TSTD3P, GALNT6, CRISPLD2, THBS1, RHOV, BYSL, SKA3, SRD5A3, CD300LG, SELP, BCL2A1, BPIFB2, PEAR1, MANEAL, SERINC2, SYNM, SCGB1A1, HOXA5, ZBTB16, TMOD1, LENG8, EGFL8, ERN2, TRIOBP, EPHB2, RGN, LY6G5B, STX11, C11orf52, TMPRSS4, XBP1, PKNOX2, MSRB3, FRMD4A, USHBP1, TRPC4, CHKB, CEACAM1, ARHGAP6, TK1, DENND2A, TP53, PLEK2, VWF, CDC6, MGST1, KIAA0408, PTER, PRG4, GPX3, TMEM132C, CDH3, WFDC1, CCL20, PRX, MYH10, CXCL9, VWA3A, FBLN1, CDCA2, NOTCH4, SLC67A2, TMEM74B, PCSK1N, SERTM1, ADAM28, CR2, PLSCR3, DUOX1, RRS1, GPIHBP1, OVOL2, AURKB, PIGR, MUC1, PTGFRN, RASGRP4, PILRB, MIF, DPP4, PLCH1, ITGB6, NMUR1, FDCSP, ADAMDEC1, S100A3, FGB, KRT16, CRIP1, U2AF1L4, FKBPL, LTBP4, ITIH5, CPAMD8, FOXF2, DBNDD1, RSRP1, PRG2, SLC52A3, FOXJ1, RAP2B, NDC1, MEIS1, CCL23, CDH17, BPIFA2, BMAL2, ZGPAT, RAMP3, ADRA1A, NDRG2, MAFF, RASSF6, COX7A1, TFAP2A, GOLGA8B, CXCR2, RECQL4, PTP4A1, CHEK1, HSD11B1, NDRG4, CA3, ABHD11, DSCC1, TBX3, ACKR1, SHROOM4, IL33R, ZNF337, BACC1, NMU, ADAMTSL3, APOO, NOSTRIN, PLA2G4B, ADAMTS1, ITIH3, MGP, TMEM255B, UBE2T, DES, ZDHHC9, FGD2, MS4A7, MYEOV, STBD1, PPP1R14A, UGT8, LYPLA1, COX4I2, NES, PITX2, C5AR1, MYRF, SRPX, STRBP, TNNC1, TBC1D10A, GRHL2, CCNF, KLF2, CALCRL, GOLGA7B, ZNF410, CD36, SERPING1, GPR17, GALNT14, RPL21, RAPGEF3, GNLY, FOXM1, OLFML1, BPIFA1, ACAD11, LSR, TCEAL2, AGAP5, HOXB9, GLB1L3, PKHD1L1, SLC35B2, LTK, SHC2, SPDEF, MXRA5, ENC1, VWA2, HBM, ADAMTS15, NOVA2, GEMIN6, ST14, S1PR1, KLRK1, ANP32E, SEZ6L2, CLEC3B, OLA1, TFB2M, SPAG8, ADHFE1, ALKAL2, WNT3, TFPI2, PCDHGB7, HGH1, SLC16A9, TMEM100, CXCL14, WDR89, ECE2, TMEM54, TIE1, AIMP2, CNFN, PTRH1, SCML1, ALOX5, SMIM14, SOX18, CD300E, CCNL2, FMO2, SACK1A, DBNDD2, ZFP36, STAP2, STARD5, NUDT1, HOOK1, RITA1, JUP, PLAC9, STEAP3, SGPP2, JAML, RMI2, ST6GALNAC6, PKIB, WFDC2, SLC35A3, SGPL1, CBFA2T3, NPPA, PHLDB2, PPBP, HDC, ZWINT, SORD, PPAN, PRTN3, GPR160, PKDCC, AP1M2, FNDC10, ZDHHC11B, FEZ1, IQGAP3, IGSF10, CNTFR, LRCH4, ACAP1, CDH13, RTN4RL2, MRM2, CCDC167, CILP2, VIL1, CTSG, EFEMP1, DERL3, BOLA1, ERCC5, PREX1, HHIPL2, FOXA3, NTNG1, SDR39U1, JCHAIN, CDC25A, GSR, SIX2, GDF10, FAM3B, LGSN, BCL6B, TCF21, TIPE3, CD27, PIK3R5, CBX2, NRBP2, HSPA12B, SOX13, CAMP, TREM2, MACC1, ESRP1, RAB25, SLC9A7, ENTPD3, LAMA4, MPIG6B, FGF10, CKAP2L, MPP7, CXCL17, STRA6, CANT1, GPS2, RCOR2, TGM2, MYO7B, AQP1, CENPU, RPL36A, LRRC20, TMEM204, SULF1, MYO15B, SH2D3C, ASPHD1, AKAP12, CPXM1, ITGA1, ADRB1, CSF3, XKRX, RAC3, HJURP, FUCA1, UACA, EGLN2, SLC12A8, MDK, ACY3, SEMA6A, DDR1, TLCD1, XRCC2, LIPM, FUNDC1, MYOC, MAL2, ADAMTSL4, INMT, CXADR, ABHD16A, ARHGEF19, NLN, SMKR1, KCNE1, MRPL38, TTC4, PLPP4, GOLPH3L, ROMO1, KDELR3, MRPS35, LRCOL1, A2M, SDC1, C11orf21, RASEF, CDCP1, PNMT, MICAL1, CD33, COL17A1, SAP25, SYNE3, EMC6, RASAL1, CDC45, IDH2, KCNK5, KRT8, MOCS1, HBD, NCMAP, LIAS, NRN1L, LDAF1, ICAM2, ZNF331, BCAS4, TOMM6, NUF2, PMP22, TPSB2, MLEC, CD1A, FEZF1, KLHDC7A, FCGBP, RADIL, MCM10, CSTF2, P2RX2, SKA1, SGO1, STMN1, IFI30, KCNK17, TPMT, SLC25A27, TXNDC5, KLF9, FXYD1, NIP7, FGD5, ERG, MMP12, RNF43, C11orf96, QPCT, TMEM92, CHIT1, NIPSNAP1, WNT2B, KRT1, GINS1, SPTBN1, CCNA2, MMP19, SEMA3B, BMAL1, CDC20, MKNK1, CEP55, GABARAP, DNLZ, RNPC3, NHEJ1, FLI1, EFNB1, TCAP, SYNE1, COL6A6, RSPO1, MDP1, NAXE, HSPB7, PCLAF, C8orf88, CACNA1H, FOXA1, PDLIM2, YJEFN3, CST2, FOLR3, LRRC32, MEX3A, G0S2, CLEC12A, CLDN10, KREMEN1, AK1, DEPDC1, PLIN5, AMY2B, CPT2, ARMC1, A1BG, CORO2B, PFDN4, INO80B, ALDH1B1, TAGLN, PLCB2, HS3ST1, GNRH1, PLA2G2D, DSG2, ADGRF1, FAXDC2, GGCT, CDRT4, GALNT7, AP1S3, SYNPO2, SLC39A11, TMEM182, RAB38, PTPRB, MUC20, RAB4B, CDK11A, VNN2, FBLN5, BSPRY, LDB2, SPTBN2, MYL9, KCNK3, RPP40, MT1M, IRF6, CDCA8, ABLIM3, S100P, SERPINE1, TNFRSF6B, NCAPG, PSAT1, PPM1F, COA7, ESAM, CD163, PEBP4, AQP3, WNT7B, LCN2, APBB3, PLAU, HGD, STYXL1, NXPH3, PYCR1, ZEB2, EPPK1, FOXF1, MND1, HIF3A, APOC2, ADGRD1, DNAJC12, CLDN2, ASPA, ADAMTS8, CKS2, SLC12A4, CASQ2, LAMA2, MKI67, PRICKLE2, TDRKH, CHRD, CXCR3, PSPH, CD302, VIP, TESC, STARD9, CD79A, ABI3BP, TFF3, LRRC4B, OGFOD2, FHL1, F2RL3, SPACA6, IPO4, SOCS2, HPRT1, CLDN18, OAS1, BRI3BP, PLK4, PTPRD, DEFA4, SCARA5, NKTR, NEXN, PPP1R14D, MME, DSC2, CCBE1, LIMS2, RBM5, CAPN3, CNN1, ADCY4, AFF3, PTK6, ADPRHL1, SPSB3, BUB1, USP53, HDAC7, SLC25A15, NEIL3, GJA4, KCNA5, SLC7A5, SEMA3G, PSMA6, CRYM, PC, SAPCD1, ZNF564, PROK2, CDH1, SDHAF3

Column: Table_3.xlsx-Sheet1-LIPID
Caption: for subsequent analysis. The details of lipid metabolism-related and immune-related genes are presented in **Supplementary Table S3**  List of specific immune-related and lipid metabolism-related genes included in the present study  Click here for additional data file
Genes (1944): LY96, ARL8B, SULT2A1, ABCC11, PLA2G2A, ZFP36, FGF19, ACER2, PIK3CD, CHMP5, FZD7, C2, TNF, APOL6, MT-ND3, SIK1, SLC6A1, IL6, TRIM16, TNFRSF12A, ACP6, SREBF1, A3GALT2, PCK2, TMEM97, MTMR8, ATG14, SGPP1, MED31, SCARB2, P2RX1, OSR1, STX5, MED19, CAT, RET, IL24, GK5, SCARB1, OC90, PSAP, GGPS1, GPCPD1, GAL, KDM3A, DDX3X, SQLE, PLCG2, OSBPL1A, SP1, ADCY3, BMP6, STARD3NL, STARD10, SOD2, MEIOSIN, RWDD1, ACE, CDC50A, RORB, PEMT, KCNQ1, CERS3, PIP4K2C, DGKG, APOC4, ABO, UCN, FFAR1, UCP3, JMJD7-PLA2G4B, LGALS13, CYP1B1, SMIM22, NOCT, NAAA, SMPD1, DDIT4, PABPN1, CCL5, PPM1B, HSD3B1, TNFSF11, VPS18, SYT7, RCN3, FGFR2, ORMDL3, TPCN2, PGAP3, RAB3GAP1, CDC50B, NFYB, ATP8B3, SFTPB, PDGFA, RPL27, PGAP2, DAGLB, NR1H3, APOM, SLC44A4, LPL, ATG13, XKR4, GPAT4, NKX3-1, PPP5C, ST6GALNAC3, SLC27A4, EDN1, PLA2G12B, PCYT1B, TMEM38B, TAMM41, SCCPDH, IRF8, MEF2C, NMT1, VDAC2, RETN, KCNN4, B4GALT3, CXCL6, PIP4P2, CISH, ANTXR2, ARV1, GJB2, ERLIN1, ST3GAL4, ADAM17, MIMS2, LIPH, PANK2, ELOVL3, TAB2, ATP1A2, PLA2G4E, GLB1, ABCB4, SERPINA5, RHOA, ALOX15, DGAT2, AADAC, XKR6, PLAAT2, EZH2, LILRB2, CFHR4, PLA2G4F, SCP2D1, SMPD3, NEFL, CBX3, HDHD5, SIRT1, MED18, CERK, SPTLC1, BCL2L2, ATF3, CYP4F22, HMGB1, PRKCD, ABHD2, DGKA, TRERF1, C1QTNF1, CREB1, CFLAR, ADCYAP1R1, FOXP3, MTMR3, ASCL1, TCF21, RBP2, LOXL1, CDO1, CNR1, NASP, AXL, TRIB1, LACRT, GPAA1, XBP1, ADM, ARG1, NR2F2, SOCS7, IMPA1, DDX54, PAK1, TRIM6, PIK3R1, RXRG, KANK2, CEBPE, SLC6A4, FUT5, SLC27A6, FABP1, ABHD12, GDAP1, SPI1, SLC44A3, PLPPR1, FAM107A, HOXD13, GPX1, PLAA, KIF18A, TLCD1, STARD5, NOTCH1, ELANE, SESN2, HPS6, SGMS1, IP6K2, TGFBR1, GK2, PLPP2, PROM1, ST8SIA1, ATP11B, APOL5, ABHD16A, FUCA1, WNT3, AKAP8, CARD8, APOL4, VPS51, SAFB2, HHATL, APOD, MED28, ITGAV, PDGFRB, IRF3, EFR3B, ESR2, ABCB11, MYLIP, AQP3, MED21, PLAAT1, CD81, C3, MTMR2, IGF2R, PAPPA, HDAC3, MSN, OLR1, MVK, APOA5, PTGES, IL36G, GLUL, GPX3, ACSS2, APOBR, S100A14, CLIP3, STC1, RBP1, MYOD1, ELOVL4, NLRP7, PF4V1, PAFAH1B2, LDLR, MMP15, ANGPTL3, F7, ZDHHC21, PIP4K2B, GHR, ESYT1, TMEM161A, GLTPD2, MED25, SBNO2, VLDLR, TIMP4, TM6SF2, IPMK, AR, GDAP2, OSBPL5, ENPP7, MED23, SRD5A2, PIP5K1B, AGPAT4, CWH43, HOXA11, SLCO1B1, DUSP10, SMYD3, OPRM1, SOCS3, HSF1, PIK3C2A, HAMP, PTGER2, AANAT, KDM5D, MED22, CIDEC, PAFAH1B1, PLPPR4, USP8, SERINC4, B4GALT4, DGAT1, LITAF, PLAAT3, SMPDL3A, IRAK3, BAD, ABHD6, CROT, ELOVL6, ADAMTS13, NR2E3, CALR, HOXA13, PNPLA4, LYPLA2, SIRT3, ABHD5, CERS5, CPT1B, ADGRF5, WNT8B, NCOA1, CLN3, HTR2B, PLEKHA8, PLA2G2F, WNT7B, IDI1, NFKB1, BSCL2, MTLN, DAXX, PLEK, ALPL, GLDC, LMF1, HNF4A, PRPF8, MMP2, LATS1, PITPNB, FURIN, EDNRB, RIPK2, ABHD17C, CYP2W1, TPTE2, ABCC4, ABCA13, MAP4K1, C1QTNF3, CSF1R, ABHD17B, ATG16L1, CYP1A1, PRAP1, PFKFB1, STRA6, DHDDS, PIM1, FZD10, DAB2IP, TRIM5, ETNK1, RARG, HOXA2, LYPLAL1, P2RX4, NR4A3, HACD4, TAF7, HSPA1B, SERAC1, B3GALT4, NTRK3, RBBP7, RB1CC1, REST, CRP, CX3CL1, AKIRIN2, OXTR, DDX5, ACOD1, PPP2CA, B3GALNT1, TLR2, HMGB2, URI1, GAL3ST3, MED8, VDR, STARD4, ALAD, NEDD4, CRLS1, TXNIP, SLCO1C1, S100A9, ELOVL2, PCSK1, LILRB1, LYPLA1, PGS1, CAV3, DYNAP, MED16, SPHK1, NSDHL, ZFP36L2, TNXB, MSMO1, BMP7, KCNK4, PRKD2, MICB, ATP4B, TIE1, ABCA9, FOXO3, GATA6, MAPK14, ESRRB, WNT8A, CEPT1, ANXA1, ATG9B, BCL2, NOTUM, PAFAH1B3, NUS1, CNOT2, PISD, THADA, ATP9B, ZFP36L1, EGFR, CHP1, TREM2, THRAP3, HHAT, GSK3B, JAG1, PLPP3, TEX2, MBTPS1, GAL3ST4, FADS2, SLC34A1, INPP4B, ENPP6, SIGMAR1, INPP4A, TNFAIP3, PNPLA8, UGCG, LIPE, SLIT3, DDRGK1, PRELID3A, ZDHHC24, SASH1, CDKN2D, IKBKE, PITPNM1, MIF, PIK3R3, CSNK1G2, ROCK2, ELOVL5, ADCK1, LCAT, APOLD1, MAOB, PGAP4, SFRP1, DNAAF2, WIPI2, SELENOK, YJEFN3, CXCL5, INPP5B, GCH1, APOBEC1, PPP1R9B, EPRS1, CYBB, ATG101, SACM1L, BCL2L11, LPIN2, MED26, HNRNPU, ALDOC, PLBD2, PITPNM3, GPX8, CBL, HACD1, PLAT, H2AZ1, GRAMD1A, DGKK, PLA2G4A, PNLIP, APOF, GALC, ERFE, MFSD2B, RXRA, RTN4, SIDT1, ASS1, TLR4, TXNRD1, PLCG1, CCNA2, TYR, GFI1, TSKU, GLTP, PIP5KL1, LBH, LBP, GRHL1, ADORA1, CALM3, MED9, CDKN1B, FOXO1, MBD3, PLB1, NDUFA13, KLF4, GIT1, PAQR7, FDPS, ABCG2, GUSB, WNT11, SYNJ1, SERINC5, TBL1X, PLA2G7, NLRP3, ANXA13, CPEB2, DGAT2L6, MALL, EIF4E, IDI2, ATP8B1, OSBPL7, MED10, CAMP, PDK3, SLC22A24, GH1, MAP2K6, CRHR1, LEP, MTMR9, ABCD2, FGF10, MBTPS2, SAMD1, FOSL1, PIK3CG, EBP, THPO, SPON2, TSPO, CSN1S1, TRIM25, NKX2-2, HEYL, MBOAT2, PLPP5, SMPD4, ZDHHC4, IDO1, PRKN, PNRC1, PTPN2, STAP1, BRINP1, PTEN, ABCD3, PIP5K1C, NPAS2, PPARGC1B, DEFB104B, YAP1, ABHD12B, CTR9, GALR2, GPR83, FER, FIBIN, DPM1, DGKE, CRYAB, TBX2, CCR7, NKX2-3, FOS, ITGB8, APOA1, PRDX6, GATA4, ZDHHC14, TPH2, LGALS3, GABRB1, SELENOS, DGKD, TAFAZZIN, IDH1, APOO, DEGS1, SH3YL1, S100A8, SC5D, SCGB2A2, KLRK1, PLCH2, DIO2, PKN1, TGS1, PIK3R2, ELOVL1, DSG1, NR1H2, CYP7B1, POU4F1, GATA1, ZNF703, CNBP, SIN3B, BDKRB2, TRIB3, WDR45B, AKR1C3, SOX9, PIP5K1A, CD86, PLAAT4, HAND2, CDK4, PTDSS1, DGKI, RNF6, ITPKB, HSPA1A, LCLAT1, KDM4C, ANKRD1, CHKB, ABCC1, ADCY5, PIGF, ISL1, BPNT2, ATP5F1A, ATG2A, APOA2, IL36B, XKR8, PLSCR3, COL1A1, WNT5B, CASP8, DPM3, PYCARD, CSF2, PITPNA, SUMF1, CXCL10, FUT3, ID3, CASP3, POR, CMPK2, HTR2C, PGR, IL15, TESC, GFER, DBI, ZNF35, TEAD2, SOD1, PALM3, NFKBIL1, ST6GALNAC5, AGPAT5, ATP8B4, PIGL, SOCS5, SYNJ2, NFKBIB, STOML1, CRABP2, INSIG1, IGF1R, DISP3, MLC1, ESYT3, CHPT1, GBGT1, IFNAR1, TFPI, GK, SLIT2, KLF9, SLC25A17, ERBIN, ERLIN2, ZDHHC2, RAB3GAP2, STK11, CYP2E1, NAPEPLD, TNFRSF21, INPP5F, AKT1, B4GALNT1, PDE4B, DEFA5, DEFA1B, CYP39A1, ST8SIA2, EGLN2, CYP4A11, TM7SF2, HACD3, OR10J5, LPCAT4, SCD, FADS3, CDK19, FES, ABCC10, ESRRG, HTRA2, MED27, SLC44A2, PTK2B, ACTA1, SLC25A20, MED20, THRSP, CYP7A1, FGF1, FABP5, TICAM2, PLSCR5, TTC7A, ZPBP2, PLPP4, LSS, DHCR7, VIM, AHRR, PLEKHA3, AGPAT1, GDF9, OPRL1, PLA2R1, ACR, FFAR2, MBP, PTGIR, PTGFR, BRINP2, CLU, ADCY8, TNFRSF1B, PENK, PRDX3, TTPA, NOS2, AKR1C4, NPC2, B4GALNT2, FAAH, PGAP1, SOCS1, ZDHHC20, HSPA8, SERPINE1, BGLAP, B4GALT6, TTC39B, CFTR, MFSD2A, ATP8B2, SRD5A1, APOH, ATP1A3, KDM5B, S100A11, B4GALT5, LDAH, IRGM, PLA2G10, UVRAG, PNPLA7, ZDHHC17, RPS6KB1, ESRRA, APOL2, PTGER4, ATF5, ABCA4, PIK3R4, PITPNM2, CHRM5, SREBF2, SPRR2A, BMAL1, IP6K3, DEFB104A, GBA3, HILPDA, P2RX7, DEFA6, TGFBR2, NR1D1, SERINC1, INHBA, C2CD2L, ABCG1, GRAMD1C, PI4K2A, CD36, SPTLC2, FBXO32, CLOCK, MTM1, SORL1, ACP5, MAPKAPK3, AVIL, CERS1, SLC4A1, AKR1C1, ASAH2B, MLXIPL, MTTP, THEM5, LAMTOR1, ATG16L2, LPA, CDS1, DGKB, PLAAT5, MALRD1, EP300, GJB6, GPAT3, PLPPR2, KMO, LIPC, PTPMT1, KLRC4-KLRK1, PLCB3, TECR, ARNT, ASXL1, PRKAA2, CALCR, APOL3, FHL2, IL1A, MTMR10, TGFB1, NCOA3, CCN2, ABCA8, OPRK1, ZDHHC11B, FGF21, CD180, DRD2, MAL2, AREG, PIGH, ST3GAL3, TRAF6, PNPLA5, SCAP, GRAMD1B, VAC14, ALOX12B, MED24, TAT, MBOAT1, ZDHHC8, ABCA12, LYN, PMVK, FABP2, CTSG, ENPP2, PDZD8, SLC10A5, PLA2G4B, SERINC2, NPC1L1, SFTPA1, INPP5D, ATXN2, EPHA3, ZDHHC3, ABCA5, FOXH1, IL22, EFR3A, DNAJC19, P3R3URF, CERS6, APOC2, MTMR11, TLCD4, PIP4K2A, ABHD4, GOLGA7B, HSD17B2, TIAM2, MED13, NAGA, MTMR14, FBXO6, PNPLA6, ENDOG, CERKL, ABHD8, GOLGA7, PHEX, SERINC3, PARP1, TMF1, STRN3, SPNS3, ATP8A1, MED6, FA2H, MED7, PPARG, ACOX2, PLCB2, UGT1A1, MGST2, NCOR1, PTPN11, SLC10A2, PTK7, SIN3A, OSBP2, CSF2RB, DKK1, PRKAA1, AWAT2, ST3GAL5, CTDNEP1, RBFOX2, SMO, SGMS2, MED4, LPGAT1, PPP2R1A, RBP4, MDK, MED14, LPCAT3, RABL3, TLCD3A, RAMP3, PARK7, GPBAR1, APOE, UCP1, CCL2, PSPH, APOC3, SAFB, STARD6, ASAH1, FABP6, PNPLA1, IL37, PLA2G4C, CXCL8, OSBP, YWHAH, SCIMP, PPM1L, SLC35C1, OSBPL11, SPP1, PIGW, EGF, GNRH1, PIGC, RORC, GM2A, FGF2, FAR1, ACADL, ITGB3, ATP1A1, MYOG, CNP, MPPE1, SLC51A, NMT2, FAM120B, SPHK2, BCKDHB, TLCD2, IRS2, ACVR1C, ST6GALNAC6, SULT2B1, AKT2, RUVBL2, RIDA, CST11, FOSB, NIBAN1, FABP7, NODAL, LGALS9, PITPNC1, PLA2G1B, UGT8, ABCG8, NRIP1, NSMAF, RXRB, NOS3, SLC22A4, ZDHHC5, SNAI2, ADCY1, CD80, SST, WNT2, UBE3A, TBXA2R, GLT6D1, ANO6, LPIN1, FGF23, NR5A2, CLN8, MAPK1, UBR5, DHRS7B, DGKH, BMP4, MAP1B, FUNDC2, ESYT2, PRELID3B, NR2E1, UCP2, MTDH, AGT, PGRMC2, SETX, NEU2, AQP9, NR4A1, ATP11C, UBE2L3, STAR, PIK3C3, CD55, BRCA1, PPARGC1A, HEXB, MN1, RALY, ARNT2, RHOXF1, PLPP1, NUGGC, NAXE, THBD, LIMA1, ABHD16B, CASP9, PCTP, SLPI, DDHD2, ACADVL, PLA2G2C, STX12, PF4, ANGPTL4, MOGAT3, MSTN, PI4KA, WNT9A, SOCS6, PTGES3, SSTR1, PIK3CB, HOXA10, PRKCE, BMX, MED29, FITM2, XKR5, PIK3C2G, WDR83, SLCO1B3, MAP2K3, PRKD1, AGMO, CNEP1R1, ABCA7, PCYT2, ATG9A, NMUR2, SLC27A1, NCOA4, NOD2, IL12B, HELZ2, ZNF366, SLC66A2, TNIP3, SLC5A8, STOML2, MED13L, ANO9, PLIN5, LIPG, PLA2G15, NEU3, PSAPL1, ACACA, BPI, MTF1, SHH, AVPR1B, PIGK, SEC14L2, TRPC5, PROCA1, ITPKA, GSTP1, SLC22A9, GPI, PIGM, TRIM63, ZDHHC1, PIGB, CASP1, ACER3, TPTE, FIS1, PAGR1, CIDEA, CHAT, PMP2, IRAK1, TFRC, ENPP1, PTAFR, ATP9A, PON1, IL1B, OSBPL9, CPS1, ENO2, HSD11B2, ADAM9, CREBBP, SRC, ABCC2, STC2, BLOC1S6, VCAM1, WIPI1, HYCC2, B3GNT5, ACOX1, ST3GAL6, FZD4, TRIAP1, MAPKAPK2, RARA, TRIM68, HES1, TACR1, ANXA3, ACOX3, PTK6, SMARCD1, ADH4, CHKA, PRKD3, AGPS, BDKRB1, CDIPT, S100A7, CX3CR1, PTGER1, PI4K2B, ITPKC, LIPI, PORCN, GNAI1, IL12A, ADAM15, PLAUR, ULK1, SAR1B, ZC3H12A, F2R, CYP8B1, SLC10A3, TSHB, GBA1, NFYA, INS, MTAP, GHRL, CYBA, TNFRSF11A, CCNC, SNCA, PIKFYVE, SEL1L, RBP5, CPTP, ISYNA1, GBA2, FABP4, ARPC1B, SPNS2, LPCAT1, PRKCA, ATG10, ZDHHC18, SPNS1, PROM2, FUT9, AIFM1, ACER1, CCND1, FBXW7, TACR3, CD6, STRA8, TP63, LANCL2, GPS2, BPNT1, LGMN, CYP19A1, VPS4B, AQP1, LRP5, ORMDL2, SURF4, HEXA, MTMR12, VDAC1, ELK1, PAX2, CNR2, PPT1, FOXA1, GPIHBP1, HNRNPA0, PTPN22, ST8SIA4, ACSM3, UCN3, SSTR4, EPHB2, VAPA, GPER1, KCNMB1, GAL3ST2, MOGAT2, SMARCD3, SPTSSA, SIGIRR, ST8SIA5, ACVR1, ATG2B, DEFB114, NEU4, BAX, MTMR6, FOXP1, HDLBP, ADNP2, TRIM24, LDOC1, CXCL2, CEACAM1, DNMT3A, PRELID2, MED30, ANO7, ATG5, ACACB, GAL3ST1, FMO5, RBP7, TMEM41B, PPM1A, TFAP4, AGK, ZFYVE1, ALAS1, SRR, DNAAF4, SELENOI, NPC1, PIGG, CES1, UFL1, ALDH3B1, DRD4, ABHD13, PLA2G5, SOCS2, PIGT, LIAS, ABCA10, INPP5A, OSBPL2, PLSCR1, UGT1A9, SCP2, PCSK9, IL12RB2, ACSBG1, WNT7A, APOB, CHD9, PNPLA2, SIRPA, MTMR1, PLSCR4, OSBPL6, ATP10B, WNT3A, CD68, TIPE3, LBR, ABCD1, LTK, CYP26B1, CTSH, CEL, SLC10A1, PIK3R6, HPGD, LDLRAP1, ENG, ANO4, MSR1, FABP3, PLD2, PHB1, MED15, RNF213, ALDH1A2, IL1RN, A2M, TLCD3B, PLPPR5, UFSP2, ELOVL7, CALCOCO1, ETNK2, VPS11, ACADM, MED1, CYP26A1, PLTP, CXCL16, IL23R, POU4F2, LRP10, GLA, SELENOM, PLBD1, DAG1, XKR9, HSD17B13, WNT5A, SLC27A3, CCL3, RNF14, DAB2, SVIP, CBS, FUT6, CXCL9, LRP1, MGST1, ABCA3, SLC2A1, GDE1, BECN1, ABCC3, ZDHHC12, PTCH1, INHBB, SRD5A3, UFM1, TNFSF4, INPP1, OR51E2, CCN1, FMO1, LIPF, GPD1, MAP6D1, INPP5E, FABP12, UPF1, ARID1A, LCOR, SLC10A6, OGG1, AJUBA, IRS1, HMGCR, ANXA5, ACSL3, CRHBP, MOGAT1, LPIN3, GPAT2, SLA2, FITM1, MECP2, KDSR, CARM1, ZMIZ1, PNLIPRP2, IGFBP2, APOL1, ALDH3B2, HDAC1, CNOT1, CA9, AGPAT3, NME4, ACSM2A, SLC44A1, CRY1, CXCL11, NCOA6, AIF1, ARID5A, SPX, PGP, HTR2A, FDFT1, AVPR1A, PIGZ, B3GALT2, ADCY6, RAN, GOT1, HDAC2, ACSM1, ABCC8, LY86, PLSCR2, IL18, ITGA2, VPS4A, NQO1, AVP, PID1, SAMD8, THBS1, PLCB1, GALR1, CYP51A1, TTC7B, FASLG, TRIM41, PIAS2, SMARCA4, GNPAT, PHB2, ITGB6, PEX11A, PLPPR3, PLIN2, PPARD, SERPINA12, STXBP1, OSBPL10, ZDHHC15, REN, ME1, G0S2, ABCG5, FDX1, SOAT1, GULP1, CNGA3, CDK8, DAGLA, NFKBIA, MBOAT7, PDCD4, PTDSS2, DHH, GSTM2, SLC51B, FADS1, CD9, CSF3, AHR, ABHD17A, PDCD7, MTMR7, SLC10A7, TSPO2, CTNNB1, SDC1, NOS1, NRF1, TADA3, XKR7, TBXAS1, SELE, PMEPA1, SLC11A1, GDPD1, BCR, DDX17, PIP4P1, CLDN1, KAT5, DEGS2, FLT3, LDAF1, ANO3, CXCL13, SYK, ALOX15B, INPPL1, NR0B2, NFIL3, DGKZ, CAPN2, HADHA, FGFR4, NR3C2, TBX1, PAF1, TMEM150A, ST8SIA6, ATG7, IGFBP7, AKAP12, MTMR4, CRH, LMO3, RELA, EEPD1, DGKQ, SRARP, HNRNPD, ADH5, ZDHHC9, UBA5, POMC, SOX10, ATP10A, ZBTB20, PLCD1, CXCL1, IRAK2, VSTM2A, CERS2, NR2C1, ORMDL1, BCL10, CD14, PTGS2, AQP4, IL38, PIGQ, SYP, PLA2G4D, SMAD2, GPX4, SGPP2, MGARP, TH, YES1, SCGB2A1, PTH, MALT1, PLCD4, TGFB3, RFT1, SLCO2B1, GIP, OVCA2, SSTR2, MED17, HTR1B, FIG4, HMGCS1, HDAC9, PIK3C2B, PER1, KCNJ8, GDPD3, ST8SIA3, PPBP, ATP8A2, POLD1, STARD3, NR1H4, DHCR24, IP6K1, GPAM, GCKR, ESR1, HAVCR2, ATP13A2, EPO, IL13, HACD2, LTA, PAFAH2, ABL1, ZDHHC22, CPT1A, APOA4, NPAS4, ABCA1, PDX1, PLA2G2D, SLC27A2, MAPK3, PTPRU, OCRL, USF1, GHSR, ATP10D, PRMT2, ACAT2, LRAT, PLA2G6, PCYT1A, ATP11A, ALCAM, ACSL1, MED12, PELI1, MEST, SMPDL3B, MBD2, EFNA5, ECH1, ATM, GJB3, SKP2, NFYC, TRIP4, IL36A, PIGP, PDK4, HDAC6, ABCD4, TMEM86B, ANGPTL8, SSTR5, ATG12, SELP, ADIPOQ, PIK3CA, CCR5, CITED1, APOC1, KDM1A, DPM2, RELCH, SEMA3B, RGN, CAV1, METTL21C, HMGCS2, KMT2D, PIGY, CDS2, SEC24A, WNT10B, SMG1, JAK2, E2F1, CRABP1, SOCS4, PLA2G3, PLCE1, CYP24A1, SLCO1A2, SPTSSB, EHD1, USF2, CEBPB, TICAM1, PIGO, DOLK, LRP8, CARD16, CD274, LOX, AGL, IMPA2, ALKBH7, ALOXE3, ABCA6, PCNA, PIGX, GLIPR1, GATA2, NR3C1, ANXA6, OXT, INSIG2, KIT, GPLD1, FKBP4, AGPAT2, PDCD1LG2, ABL2, ACSL5, MVD, LARGE1, HTR5A, SLC10A4, STAT5B, MYD88, CYP27B1, G6PC1, RGL1, WNT9B, RPS6KA3, ABCB1, PNPLA3, SNW1, LTF, ZBTB7A, CPN1, CD96, GNB3, CLDN4, CYP4F2, TP53INP1, ADCY2, ST3GAL2, SHPK, HYCC1, ST6GALNAC4, CEBPA, MBOAT4, IL36RN, DEFA4, ZDHHC7, ABHD10, FFAR3, INPP5J, HOXB13, RORA, DRD3, MSX2, CPT2, COMMD9, PLA1A, WDR45, SGK1, WNT6, SLC27A5, FABP9, CRY2, SSTR3, FUT2, SERPINF1, KL, PIGV, SMPD2, RAB38, PADI2, BRINP3, IL10, CXCL3, TBL1XR1, MGLL, NEU1, EPHX2, FTO, LPCAT2, B3GALT1, SLC44A5, ADTRP, ZDHHC16, FASN, TYMS, IL10RA, LILRA2, PIGN, GOT2, SPTLC3, OSBPL8, FUT7, PRDX2, ZDHHC13, TIRAP, INPP5K, SGPL1, DEFA3, AICDA, PLA2G12A, CETP, CD24, NR1D2, CCDC62, ZDHHC6, XRCC5, OTUD5, IHH, PPARA, HSD17B7, CNOT9, PAM, PLIN3, SCGB1A1, ACTG1, ANG, ETHE1, EFNB2, ZDHHC19, MAPK8, TNIP1, SMAD6, CERS4, ATP2B1, SLCO3A1, XRN1, PRELID1, WBP2, SOAT2, MRC1, MTCH2, ABHD3, CTSD, IL18BP, BCHE, ILDR1, VMP1, TGFB2, CD38, TWF2, PLPP6, ZDHHC11, CACTIN, STAT3, PLA2G2E, JUND, AKR1C2, LRP6, AGTR1, DENND5B, SOX30, NCOR2, A4GALT, PDGFB, SLCO2A1, AUP1, ZDHHC23, PI4KB, DEFA1, CDC73, OSBPL3, TNIP2, PIGU, NMB, CERT1, TM9SF2, CLN6, PAQR8, PIGS, NTSR1, DOLPP1, PLD1, NCOA2, ANXA2, NR0B1, PCK1, MED11, HCK, PIGA, ERRFI1, GIPR, ACOXL, MYC, GHRHR, CASR, ST3GAL1, HSD3B2, ASAH2, ABCA2, MPO, ABCG4
